Paper: PMC7484056
Source: Rummagene, which extracts columns of genes from supplementary tables. Genes are given as human symbols even where the study used another organism, and not in the table's order.

Column: fgene-11-01002.nxml--IRGs
Caption: which indicated the high predictive accuracy of the signature for survival (P < 0.05; **Table 1**)  Prognostic value of the 10 prognostic IRGs investigated by multivariate Cox regression analysisS100A12CCRL2CD86IL21RCCR4FCGR3AKLRD1IL18RAPIL2RBCCL8
Genes (10): S100A12 CCRL2 IL2RB FCGR3A CCL8 CCR4 KLRD1 IL18RAP IL21R CD86
